Paper: PMC11389529
Gene lists read by software from the paper's tables and supplementary files (Rummagene). Names were converted to human gene symbols, whatever the organism studied; row order is not kept.

Column: CTM2-14-e70015-s001.docx-2-Mutations; CTM2-14-e70015-s001.docx-3-Mutation
Genes (6): DNMT3A FLT3 IDH1 IDH2 NPM1 TP53
